Paper: PMC4692544
Gene lists read by software from the paper's tables and supplementary files (Rummagene). Names were converted to human gene symbols, whatever the organism studied; row order is not kept.

Column: pone.0145477.s005.docx-0-Gene_Symbol
Caption: and found 72 significant gene clusters (Fisher Exact test, p≤0.05 corrected by Bonferroni method) (**S2 Table**)  Genes with APA switching between MCF7 and MCF10A which lead to coding region changes.p values were corrected by bonferroni method. The genes confirmed by qRT-PCR were labeled by yellow color.(DOCX)  Click here for additional data file
Genes (68): ABHD12, AHNAK, ALS2, ANAPC7, ANKLE2, C22orf39, CCDC47, CD58, CDCA3, CHST15, CNOT7, DST, EFCAB11, EPS15L1, FBXO3, FHL2, FNBP1, GALNT4, GCFC2, HDAC8, HELQ, HERC4, HNRNPD, HP1BP3, INTS6, ITGB3BP, KIF16B, LAMP2, MAPKAP1, MPZL2, MTPAP, MYO10, NCAPG2, NOL10, NOL4L, NRP1, OPA3, PDS5A, PHF10, PLAA, PLEKHM1, PTPRS, RFX7, RPRD1A, RPUSD3, SCLT1, SEC22C, SLC39A6, SLC45A3, SMAD2, SNX5, SOD2, SSU72, STAT1, SYNCRIP, TMED7, TMEM68, TMPRSS3, TPGS2, TUBA1A, UQCC1, USP45, USP48, VIRMA, WDR33, ZC3HAV1, ZFTRAF1, ZNF280D
